Gene lists read by software from the paper's tables and supplementary files (Rummagene). Names were converted to human gene symbols, whatever the organism studied; row order is not kept.

Genes (494): SNX20 CSDC2 CGN EMSY CCL20 STAT2 THAP12 IL21 FSTL4 ILDR1 OTULINL MBD2 SOCS1 GPA33 CS DESI1 SLC49A4 RARA PNMT ABCB5 CCDC68 PRM3 MAB21L4 PTPRK RNF14 DTL NOD2 MIX23 CELF2 KNL1 EAF2 TUFT1 CD63 IPMK TRPC3 PFKFB3 SEPTIN3 CCDC22 CEBPA IL33R OTULIN CTDSP2 ARAP3 ABCF3 HNF1A HLA-DOA SEC24D SYP IL2RG GRIPAP1 PORCN SEC61A1 SLC9A2 FGF1 ACKR5 NUDT6 ADO CNOT12 ID2 IL36R FOXP3 AFG2A SLC7A10 RNF144A IRF4 TNP2 RPS26 NOTCH4 MAGIX ATPSCKMT SBNO2 SMARCE1 SPRYD4 NFAM1 RAD51B IL1R2 EFCAB12 KPNA1 C18orf54 GARIN4 IL18R1 RMI2 IFNGR1 EBP IL33 NDUFA6 PRR5L SLC22A5 OGFOD2 D2HGDH TOMM7 CBARP DMRTA1 ORMDL2 CCDC174 MIEN1 IL1R1 STARD3 APOA2 EEFSEC ZFP36L1 TATDN3 GAGE2B RC3H1 CEP57L1 HSPBAP1 TLR1 PMEL PARP15 DUSP12 CACNA1F BCL2L11 GAGE12G NABP2 BTAF1 BATF3 SYT2 ABTB1 IL18RAP GLB1 RAD50 GAGE12D PCDH12 AKAP11 EHMT2 RAB27B UPP1 CENPL RANBP6 QRSL1 IL13 PHF5A NFE2L3 SARNP TOP2A MARCHF5 PGM2 GAGE2E RPTN NKD1 RORC HLA-DPB1 PMM1 MEI1 GSDMB DNAJB8 COQ10A ACO2 RUVBL1 REEP5 RTF1 MIDN KLHL20 DUSP22 ANAPC15 GAGE12I TREH TNFSF18 CCNI2 ARHGAP27 ZNF652 TSBP1 PPP1R3F NDUFAF1 TBL1XR1 SUOX PSMA6 GAGE7 GDF11 GAGE12J SMAD3 MBD4 GRB7 NSUN3 CD247 ST13 ADAMTS4 FAM177A1 HCLS1 TENT4B SESN1 GAGE4 FASLG BLTP1 OIP5 FCHSD1 ZBTB37 INTS7 ANKH HACE1 TCP11 PRDX6 FLVCR1 SRP19 STARD6 MYL6B DAP ME2 CCDC6 EPB41L4A GAGE13 RETREG1 PIK3C3 SPSB1 ERP29 TESPA1 WDR5B RNF149 ITGA7 CENPM HLA-C CXCR5 ELAC1 SNX6 AP2M1 PRORP ARGFX PRKCQ ITGB8 CISD1 AMN ITPKA KDM8 GAGE12E SH2B3 GIT2 ACOXL PAN2 ATP1B3 SPATA45 TBP PLP2 MEX3C SLC25A46 SNX27 PGAP3 NSMCE1 CYP21A2 GPR183 TNFSF4 TNFRSF11B WDR19 DHCR7 TEF GNPDA1 R3HDM2 BLOC1S1 DNAJB7 XRCC6 POLR3H LRRC32 LRTOMT FCER1G HECTD4 PRDM1 ANAPC1 POLI WDR36 BRD7 PSMB1 MTURN BRAP DTX3L WDR7 MPZ ZNF622 GAGE12C CDK2 HLA-DMA MTRES1 ADCY7 GAGE12F NDFIP1 NDUFS2 KIF11 DNAJC14 BCAS1 MMP19 LRRC3C SCUBE3 NFKBIA RTN4IP1 RORA RHBDD1 DARS2 INTS4 TNFRSF11A DGKA UTP25 CCNA2 EAPP JAZF1 ANKRD52 VPS52 SMARCC2 BACH2 SNU13 TNFSF11 KIRREL3 STARD4 SPTSSA UROC1 CD86 MRO SEPTIN8 SLC19A3 SPRY4 TLR10 LPP GAGE12B INSM2 MARCHF6 NUSAP1 TRAF6 B4GALT3 GAGE10 PTTG2 PAG1 CYCS TRIO GAGE6 OVOL1 GVQW3 GAGE2C HUS1 ROPN1L EXOC2 NRBF2 MALSU1 ZXDC OLIG3 TMCC1 RDH5 IL6 RABGAP1L PA2G4 MAP3K14 ADAD1 GATA2 ADORA1 PPOX PSMD3 NFILZ LAMTOR1 CCT5 SEC22A PACC1 ZPBP2 USP21 MYC PHB1 FAM162A BBS12 RASA2 INHBC IKZF3 HOXA13 GAGE8 RAG1 IL2RA TAX1BP1 TCAP DDX6 COXFA4L2 SPATA32 SERPINB7 ZC3H7B GPSM3 HMCES IRAG1 ELAVL2 STYXL2 MAPKAPK5 PYM1 ERBB2 GAGE5 UFC1 ETS1 CFAP126 GAGE2D PREP MAP4K4 ATF3 CNEP1R1 SLC39A5 XPNPEP3 SLC15A2 NAA25 IL21R PPP1R1B UBAC2 SMAD4 ZBTB38 TNXB SNX14 RNF41 TNFAIP3 ORMDL3 GATA3 IFT122 IL22RA2 HEATR3 SMDT1 PITPNM2 ATG5 SUCO CYLD C4B_2 STAT6 SREBF2 IKZF4 CAMK4 TOB2 ZNF217 TMSB4X ARHGAP26 CFL2 CCR7 ERBB3 CPEB3 NSL1 RAB5B CCDC134 PRIM1 AP1S3 ZBTB39 SEC61G HLA-DPA1 FAM9C LRP1 TSLP CDC6 DHFR2 IL2 FMNL1 ZC3H10 RBM17 TRAF3 RCSD1 NXPH4 GSDMC SDHC ALDH2 SPPL3 HACD2 GLS2 CREG2 TSHZ2 PBX2 RPL41 MYL6 BBS7 CLEC16A PHETA2 GAGE12H TBC1D1 PRM2 ATP5F1D PPP2R3C PODXL2 CNPY2 KPNA5 HRNR ATXN2 ACAD10 EIF4G1 ARL6IP4 DCAF8 HHEX MYO1A GSDMA IL4R TMEM116 ZBTB10 ZNF365 COLEC10 TNFRSF13C DELE1 BCL6 SHISA8 C4B NADSYN1 VPS18 MDN1 GAGE1 GAGE2A IRF1 NEUROD2 TNIP3 TPD52 SLC9A4 IQCB1 ANGEL2 OR1G1
Column: 41598_2023_49135_MOESM2_ESM.xlsx-Ferreira2019_geneAnn-gene_name
Caption: not identify any differentially expressed genes (DEGs) (Supplementary Materials Fig. E2 and Supplementary Data **S1**)  Supplementary Information 2

Genes (1015): INSM2 SLC34A1 LIME1 DNAJC21 ZBTB10 PHB1 ATXN2 SDK1 BTN3A2 MCM2 PTK6 WRAP53 HIVEP1 PMS1 DNAJC5 NHLRC3 UBLCP1 TRAF6 MKRN2 LRRC32 ZNF487 MOB4 FAM177A1 RTEL1 FCAMR YOD1 MSANTD3-TMEFF1 ACLY JAZF1 ALOX15 MMP19 CNP CD68 VPS18 PRPSAP1 MAT2B RUNX1 CNOT8 IPMK ARHGAP31 GNPDA1 PROK2 ID4 MDN1 SRMS WDR19 PSMA6 NCF4 CREM DOK3 U2SURP ADAMTS4 ST13 SEC24D MRPL22 SNU13 ITPKA XPNPEP3 TCF7 MBD4 AQP10 SIK2 BACH2 SMDT1 POM121L2 DHRS3 TNFSF9 TBX21 HIP1R SNAPC1 H4C13 CSGALNACT2 CRYBG2 H3C2 RAB3IL1 H2AC11 CDC42BPB H4C2 KBTBD3 UFC1 TAX1BP1 TFG CD1B FADS3 DACT3 ABCB9 PDCD10 CDK3 TEX48 FLG WBP1L POLG2 CLEC16A TREH FXR2 PRIM1 TRAF3 KLF5 H2BC8 IL13 TMEM115 H2AC8 ARMC2 RSRC2 IL22RA2 H1-1 FMNL1 DDX5 CLPSL1 RAD1 DNAJC7 IL4R KIF11 FOXO1 STAT5A RPL24 SBNO2 FAM110D ADGRB2 DCAF8 SYMPK HACD2 MIDN SLC2A4RG KNL1 SARNP RASGEF1A H2BC17 GSDMA MAP4K4 KNTC1 SLC22A5 ZW10 PTTG2 LRRC3C SPTSSA RPLP0 CEP57L1 MUC2 NIPAL4 PA2G4 ARHGAP26 IL21 PHF19 PTPN12 NKAPD1 MYL6B PHYHD1 ZBTB11 CUL2 ERBB3 ELAVL2 UBXN11 TNFSF12-TNFSF13 NABP2 TPD52L2 PRPF3 CHCHD6 H4C1 HIF1A PLCL1 LNP1 GPS2 SPATA32 SATB2 TOMM70 HLA-DPB1 ARHGAP27 GPR183 IKZF3 FBXO45 TGFBR1 SLC7A10 SLC25A46 FKBP5 DYNC2H1 NPRL2 ZNF593 NEK6 UBE2O COL15A1 PYM1 ACAD10 PPOX RING1 TRAP1 ACO2 D2HGDH PAN2 DCAF1 KIRREL3 TNFRSF8 SOCS1 NR1D2 TBC1D13 SAMD10 NFATC2 PPP1R1B SOX15 CCDC6 GSDMC H2AC20 FBXO46 ARHGAP15 CDK2 SCGB1D1 WDR7 RIN3 H3C6 MEIOSIN MPDU1 SCUBE3 RMI2 NXPH4 TAB2 SPHK1 PID1 BTN2A1 BLTP1 H2BC6 UROC1 RBM17 TNP2 H2BC10 CCL22 CREG2 AHI1 RNF41 ZIM3 CEP85 FNIP1 CNKSR1 H4C12 RUNX3 AP2M1 GATA2 PSMD5 CHRNE IL7R DNAJC14 ZFP36L1 ZC3H15 EAPP ANAPC13 ZNF229 ZDHHC18 TEAD3 C5 PPM1N SPOUT1 FOXO3 RCOR1 ZC3H12D COG4 HLA-DQB1 VDAC2 HLA-DOA MAPK8 CCT5 ABO DHH SLC35G6 ALOXE3 ADAMTSL4 ZNF473 ACAP1 FGF11 ZNF25 TNFRSF6B QRSL1 OTULIN NSL1 TRAF1 TNIP3 NFAM1 PRAG1 MANF NDUFS2 STAT6 PHF5A PSMB7 FNDC11 ATG5 DAW1 BAZ2A ABCF3 FURIN IL2RB UBE2E2 SERPINB7 ALG2 MEGF9 PRKCQ ITGB8 DOCK3 ROPN1L SFXN2 APH1A H3C7 TRAPPC6A MALSU1 HDAC7 ATPSCKMT H4C9 MINK1 MPZ SHARPIN CADM3 DDX6 PSMC5 CHAF1A C1orf54 DNER PPP2R3C NDUFAF1 IKZF4 CENPM CNPY2 MAPKAPK3 EIF2B1 PKN3 PITPNM2 MEI1 H3C12 PCNP UBAC2 EFCAB12 MFHAS1 AMN ZNF32 ZNF622 MYOCD CCDC174 ORMDL3 KLF2 SNX6 ERCC1 SPEM2 TPRA1 KLHL7 PPIL4 EIF4G1 SRGAP2 TMC6 HEMK1 IGSF11 PRR5L HLA-DRA SH2B3 BBS12 PRDM1 RTN2 H4C7 AFG2A LYRM7 SCGB1D4 ALG9 NDST2 ANKH MTFR2 TSHZ2 H2BC14 IL6 FEN1 OIP5 COQ10A MYO1A SPMIP7 C1orf232 BATF3 VCL SMAD4 HCRT EVPL ERI1 TSPAN8 CD47 TIMMDC1 BCL11A DNAJB8 EMSY MARCHF5 FOXP1 PPP5C CYCS IL1R2 MLX PEX14 HOXA13 ZNF385C ZNF667 SOCS3 POGLUT1 H2BC11 HIF3A PRR7 NSUN6 BCLAF1 MILR1 EIF4A1 DPRX TMCC1 H2BC21 VPS13D RET CHRNB1 EIF2D RFTN2 PPP2R1B PRDM11 AP1S3 PEG3 COG6 BCL6 KLF12 NUDT6 H4C3 CCNK CD70 NRIP1 TMEM235 DAP POLR1G BCAS1 H2AC18 DENND1A PEX13 HLA-DMA H3C4 SREBF2 ATP1B3 TST UCKL1 SPPL3 MSANTD3 CYFIP2 NXPE3 H1-3 QRICH2 MECOM POLR3H NSUN3 NDUFB4 FOXA3 PSMB1 IL1R1 ITGAV H4C6 ZSWIM8 CAPSL PRKG1 MAP3K14 AASDHPPT ANKRD52 CCDC134 NEUROD2 DYRK3 RNF144A PHETA2 VDAC1 STARD6 SPRY4 SETDB1 TSLP PRL GATA3 COL16A1 RAG1 SIX5 TRIM65 ADO LPP SPEM3 MTURN STAT5B KAT2B UPP1 RHBDD1 CPEB3 OR1G1 RANBP6 H1-2 WBP2 HHEX INHBC BTN1A1 ALDH8A1 SLC52A1 ARFRP1 C3orf18 PTPRC PTCD2 TLR1 CIART CISD1 ARMC12 COASY CSTF2T MYL6 CLDN23 ZDHHC12 MTRFR H2BC12 H2AC6 SLC35A5 LYZL2 TM9SF2 PAPOLG TCAP PMEL CXCR5 SH3BGRL3 DMPK CYLD TRIO HNF1A RYBP SBNO1 MAP2K4 FADS1 CNTRL DOCK9 IL6R CSDC2 TRIM27 GLS2 H1-4 GSAP RORA HSPB9 HSPE1-MOB4 KCNH4 PLCL2 PROSER1 IMPG2 EXOC7 NENF RIOX2 HIVEP2 MRO CFAP126 GSK3B C17orf107 CATSPER4 TBP KAT2A GPA33 IL36R PRR29 ZNF485 SETD3 PDIK1L FXYD4 SENP7 RBM15B DIXDC1 UST CREBBP TNFAIP8 SF3B1 PRPF6 CD52 NEURL4 FCHSD1 ELP5 SHBG TATDN3 MRPL47 NRROS NKIRAS2 UBALD2 AGXT2 H2AC19 LHFPL5 STYXL2 TMEM102 H2BC9 ETS1 COL11A2 TULP1 OR1M1 RASSF1 H2AC16 SSTR3 NR1I2 GRB7 CCNA2 RNF145 H2AC15 TP53 IRF2BP1 PAK2 ATG3 FCER1G MEIKIN PLXNC1 H3C10 PRORP RETREG1 NEK7 PFDN4 KPNA5 MTRES1 ABT1 CEP83 BRD7 NDUFA6 PGAP3 KIF1C ZER1 IL33 CSF2 TRMT10C BRAP NOD2 HHIP IL18R1 SEC24C ITK RPL10A ZC3H10 GYPA MAP3K8 GLB1 PARK7 GNA15 ADAMTSL3 HACE1 NUSAP1 PRM3 HLA-DQA1 VRK3 RNF144B CHCHD1 H2BC3 NKD1 TARS2 GDF11 ALAS1 KMT5A IFT122 FGF1 TMEM95 PDLIM7 OVOL1 SLC9A2 USP25 ABHD16B MIEN1 DDX55 BLOC1S1 IL3 ATP6V0A1 ODAD4 EPSTI1 TNFRSF14 STAT2 NKIRAS1 CELF2 RUVBL1 CD63 RPS26 MAPKAPK5 RSPH6A ALDH2 ERP29 HECTD4 ZGPAT DGKA SET ADORA1 FES FLI1 UFM1 NFKBIA BLOC1S3 SEPTIN3 GHDC GIT2 INCENP IL33R DHFR2 DYSF KCTD11 SMARCC2 SENP3 CA14 ZNF652 H2BC7 SF3B3 DNAJB7 CS DTWD2 ELAC1 UNC13D CRYAB RNF14 ZNF512B TRIM47 ICAM2 GFM1 LBH GABARAP DEF6 NEK2 PRM2 CARD11 RPL41 DUSP12 H2AC14 ACOXL FDXACB1 RTF1 PIK3CA CD80 CBARP SERP2 UBE2E1 XRCC6 USP29 ADAD1 SPRYD4 PHF23 TNFSF15 ZNF33B HMGN4 H3C3 IL2RA FANCE ZBTB4 RNF149 DPP4 LRP1 PODXL2 CAMK2G COXFA4L2 PHTF2 CDC42SE2 NFE2L3 C11orf52 H3C1 TMEM107 TEF OTULINL MARS2 USP21 ID2 ZNF239 APOA2 LIN28A RTN4IP1 ECM1 IL18RAP OGFOD2 ARAP3 STARD3 CISH IRF4 HEATR3 B4GALT3 MARCHF6 ARL3 POLI DMRTA1 SLC39A5 ZNF366 HUS1 POLR2A MAB21L4 SMAD7 MRPL38 CTDSP2 KYAT1 H4C5 ACSL6 FBF1 CCDC66 CFL2 DMWD RPRD2 ZMYND10 TNFRSF13C TOB2 R3HDM2 CAVIN1 IKZF1 FNDC9 H3C11 SCAF8 RDH5 DVL2 IFNGR1 IL2 H4C11 ENSA UGT3A1 ATP8B2 TBC1D1 ZC3H7B DDX41 BBS7 NAA25 LAYN HINT1 SCAND3 IL24 NUDCD2 SMAD3 MSL2 CYTH1 RAD51B BCL2L11 GEMIN5 FBXW2 SLC9A4 SYT2 TNFSF8 H1-5 SEC61A1 DELE1 SNX14 OLIG3 ZFP64 PSMD3 PLAU ZNF22 AADACL4 SPEF2 CD164 BEST1 MUC16 MPND ARHGEF3 PRLR ZNF683 DMXL1 RAPGEF6 TMEM258 UBASH3A SDHC ADCY7 HSPB2 ERBB2 POFUT4 H2BC13 FADS2 CDK2AP1 TNFSF12 ME2 VPS37B ZBTB39 TMEM39A IL21R SPNS3 MRPS21 CYP26B1 MYO9B ANGEL2 TMC8 PAG1 PREP CTDNEP1 SNX20 TMED2 KDM8 TNFRSF11A DEFB109B TNFSF13 ABCB5 MAPKAPK2 H2AC13 PTTG1 H2BC5 HDGFL2 CEBPA HECW2 TLR10 CNEP1R1 FCRL6 EIF5 PTPRK PGM2 ATP5F1D HORMAD1 TBL1XR1 RCSD1 CR1L ZIM2 LACC1 ZPBP2 TMEM60 C18orf54 IL19 TEN1 TNFAIP3 MYC ATP10B H3C8 WDR5B H2AC17 HFE SLC38A1 TESPA1 H2BC4 TEX55 PPP2R5A ZBTB38 BMS1 RILPL2 FAXDC2 CCNG1 BOLL HMMR UBXN6 BTAF1 RERE NAGLU EIF5A PLEKHM1 FTSJ3 TSC22D1 DESI1 ORMDL2 ANKRD44 LRRC58 MEX3C B4GALT4 TRPC3 PNMT FTH1 SUOX NDFIP1 STMN3 TNFSF4 TPD52 AQP2 BCCIP PRKCH SH3GL1 ZXDC CLPSL2 ZNF839 SEC61G NDUFB5 RAB5C TUSC2 FOSB ARL6IP4 ABTB1 CD200R1 ACKR5 SHISA8 CYB561D2 GARIN3 CEP63 H4C4 ITGA7 GSDMB H1-6 BRIX1 HMCES MYRF MBD2 H2AC4 PCDH12 H2AC12 AGFG1 DUSP22 ANAPC1 PUS10 TTC17 PMM1 SMTNL2 ATP6V1G3 NRBF2 PIH1D2 MUC5AC PPP1R13L ADAM19 MPHOSPH9 SESN1 VASP HNRNPF PIGR H4C8 TENT4B RAF1 MED7 FPR3 CD247 RASA2 ZNF76 EYA2 MPST SMARCD2 CFAP68 CLDN7 RSBN1L SERPINI1 CLDND1 RAB5B ITPKB ZNF365 EEFSEC KYNU ZNF217 IRAG1 NSMCE1 H2BC15 H2AC21 TMEM116 CACNA2D2 GTF2H3 SOX4 H2AC7
Column: 41598_2023_49135_MOESM2_ESM.xlsx-Han2020_gwas_geneAnn-gene_name
Caption: not identify any differentially expressed genes (DEGs) (Supplementary Materials Fig. E2 and Supplementary Data **S1**)  Supplementary Information 2

Genes (237): STAT6 SLC45A1 PNMT PPP1R1B SOCS1 OVOL1 PTPRC NRROS KDM8 RAB3IL1 DHRS3 ALG9 IL2 IL18RAP STYXL2 TPD52 IL18R1 IL13 SPATA32 TNFSF4 UBALD2 PAK2 TRIM65 AASDHPPT CAPSL UBLCP1 IL36R MSANTD3 ITK LRRC3C ALG2 TLR1 MAB21L4 PRPSAP1 MRPL22 SH2D4B HOXA13 IL1R2 FNDC9 GRB7 FAXDC2 DDX6 KBTBD3 MTURN MALSU1 ZPBP2 BLTP1 HLA-DQA1 ADAM19 BCL6 CD247 LCP2 JAZF1 RANBP6 UBE2O ERBB2 NSMCE1 CNOT8 UPP1 TRIM47 BNIP3 OR1G1 ZFP36L1 ID2 RAD51B CYFIP2 SLC9A2 FADS1 SLC9A4 FTH1 ZW10 CLEC16A NEK7 GSDMC PIH1D2 GNA15 SPHK1 AGFG1 RNF145 KLF5 SERPINB7 EVPL BBS7 RORA KLF12 DMRTA1 IL2RA CARD11 AFG2A SLC25A46 PLXNC1 IRAG1 KLHL7 ACOX1 CEP83 QRICH2 PAG1 CELF2 PGM2 PGAP3 TCAP ABCB5 DYNC2H1 PRM3 TNFRSF8 CDK3 ZNF652 LPP XRCC6 TSLP STAT5B WDR19 MUC2 TNP2 TBX21 D2HGDH FLG AFF3 LGSN GNPDA1 ITGB8 ANXA11 DNER MYC UNC13D CEBPA ORMDL3 PTTG2 AADACL4 PTPRK GLB1 BBS12 GSDMA CYCS FADS3 MSANTD3-TMEFF1 CXCR5 MAP4K4 INCENP NUDT6 PEX14 LRRC32 CFAP68 CCNA2 IL33R EXOC7 BEST1 RCSD1 LAYN FDXACB1 ZBTB10 TMEM254 MAP3K14 LONRF2 GSDMB GHITM RERE UBAC2 RNF144A IKZF3 PHB1 OTULIN GPA33 TEN1 GARIN3 CRYAB PSMD3 RNF149 MUC5AC PID1 BACH2 IL21R PTP4A1 DIXDC1 MED7 RUNX1 C11orf52 TTC17 SUGCT ELAVL2 ADAD1 RBM17 TRPC3 ARHGAP27 SLC7A10 NDFIP1 RMI2 DAW1 PRXL2A VPS13D HSPB2 TBL1XR1 WBP2 OTULINL TLR10 PRKCQ SEC61G ALDH8A1 TSPAN8 FMNL1 ATP6V1G3 GEMIN5 FBXO45 IL6 TNFAIP8 MDN1 ERRFI1 TBC1D1 IL1R1 MRPL38 IL4R EMSY IL7R CREG2 TREH IL21 TAX1BP1 GATA3 TGFBR1 PPP2R1B HUS1 ADAMTSL3 IL33 IPCEF1 TSPAN14 NEUROD2 SMAD3 FBF1 AHI1 STARD3 PLEKHM1 NFE2L3 NKAPD1 SIK2 MIEN1 PRM2 GPR183
Column: 41598_2023_49135_MOESM2_ESM.xlsx-Valette2021_gwas_geneAnn-gene_name
Caption: not identify any differentially expressed genes (DEGs) (Supplementary Materials Fig. E2 and Supplementary Data **S1**)  Supplementary Information 2

Genes (79): DIXDC1 HEATR3 GSAP NFE2L3 PAG1 DCAF1 RAD51B SF3B1 IPCEF1 COG6 AGFG1 TIMMDC1 RC3H1 EMSY BBS7 THAP12 USP25 BTAF1 VPS13D HLA-DRA ZBTB38 RABGAP1L PIK3CA PTCD2 BLTP1 CSGALNACT2 MAP2K4 ID2 BACH2 PIK3C3 EXOC2 SENP7 TSHZ2 PUS10 HLA-DMA RASA2 H1-2 KBTBD3 CEP57L1 SMAD4 ANGEL2 GFM1 PMS1 ANKRD44 PTPRC CAMK2G TRAF3 XPNPEP3 CENPL HLA-DPB1 HLA-DPA1 PHTF2 RNF144A TBP SNX14 RORA HLA-DQB1 HIVEP1 WDR19 ZNF25 ZC3H10 H1-4 DYNC2H1 MPHOSPH9 PAK2 BMS1 TOP2A LPP RILPL2 FCER1G PRDM1 SUCO EPSTI1 HLA-DQA1 SCAF8 CDC42BPB BCL11A BCL6 LRRC58
Column: 41598_2023_49135_MOESM2_ESM.xlsx-Coloc_results_eQTLgen-gene; 41598_2023_49135_MOESM2_ESM.xlsx-Coloc_results_GENCORD-gene
Caption: not identify any differentially expressed genes (DEGs) (Supplementary Materials Fig. E2 and Supplementary Data **S1**)  Supplementary Information 2

Genes (142): PIBF1 BANK1 TUT4 PRDM1 MON2 CCDC141 SENP7 TAF1 UBR3 STK39 FCER1G GPBP1 H3-3A PHKB MYCBP2 INVS TRAPPC8 HMGN2 SRPK1 ASCC3 HELZ SECISBP2L HLA-DRA LYN UBN2 BTN3A1 USP34 ZMYM4 EMSY HERC3 MPEG1 ARFGEF2 CDC42BPB DYRK1A RANBP2 EIF4ENIF1 ZNF638 SMCHD1 BRAF BRWD1 DDX17 SHMT2 USP33 WWP1 PPP1R12B ZNF451 ZNF33A BLTP1 XRN1 SMAD4 GOLGA8B DDHD1 ATAD2B PRR14L N4BP2L2 ZNF644 URB1 WDFY4 JCHAIN ENTPD1 MEF2C ARID1B ANKRD36C DOCK10 KIAA0586 TRIB1 DPYD MTAP UBE3A NCK1 WASHC2A ELK4 TRPM7 PTPRC SETD2 RALGAPA1 KIDINS220 VPS13C ZNF75D RAD51B ZBTB20 NOL11 TASOR2 ATM ZNF37A VPS13B HNRNPR STAG1 TUBGCP5 EXOC6 AKIP1 TMEM165 ZNF407 HLA-DQB1 DCAF1 PSPC1 NIN HLA-DPA1 SSX2IP ICE1 ANKRD36 ZNF81 AP3B1 FXR1 PDE8A TASOR UTRN CDC14A CD79A TRAF3 PHB2 TNFRSF17 ZC3H10 MIA3 BMS1 AFF4 TTN PKN2 SBF2 URI1 RASA2 ZBTB38 MS4A1 PUS7L ASH1L CYBB NFAT5 SETX ARID2 SCAF8 HLA-DQA1 CYB5R3 TNRC6B SENP6 USP32 TMT1A DOP1A ZNF675 TCF4 CSNK1G3 RSRP1 CRCP
Column: 41598_2023_49135_MOESM2_ESM.xlsx-MasterRegulator_geneList-Subset_of_spreadsheet_DE_main_that_contains_only_the_genes_used_in_the_Master_regulator_analysis; 41598_2023_49135_MOESM2_ESM.xlsx-MasterRegulator_geneList-Unnamed_7
Caption: not identify any differentially expressed genes (DEGs) (Supplementary Materials Fig. E2 and Supplementary Data **S1**)  Supplementary Information 2

Genes (907): UTP15 SAMSN1 CAMK2D PPME1 SLCO3A1 RLIG1 IKZF2 IKZF5 WHAMM ETV6 AREG OSBPL8 BPNT2 LANCL2 PORCN MCOLN2 SLBP CD69 PPP2R5E FTH1 RSL24D1 SOCS4 MAGT1 ACTR10 ZNF689 PHC2 ATG4C KLHDC2 TFRC MTHFD2L BCAS2 CSTF2T IER2 XYLT1 ZNF143 RNF13 CCNDBP1 NDC80 USP13 LACTB UBE2A UBE2J1 TTYH2 RPUSD2 MTFP1 CAB39 TBCEL PPIF LCLAT1 TAF13 OTUD1 KLF3 SSBP3 ZNF462 NFIA AMFR SOCS3 INTS7 GRPEL1 ZC3H12A IDH3A ERMN GLUD1 FBXW11 ARFGAP3 SLC16A1 SRSF6 COPS2 GPR65 GTF3C6 EGR1 ZUP1 STYX FBXO32 DNAJA4 SP4 OSGIN2 HUS1 SMCR8 LSM14A CUL2 HNRNPA1 SYAP1 GPSM3 CCAR2 CREM DUSP1 FBXO21 EXOC8 ITPRIP ZNF844 NUS1 IER5 RFT1 SNRK ANKRD10 PPP4R1 OSER1 ZBTB10 TOR1AIP1 MTMR6 ISM1 CMIP TBC1D14 ADO SH2D1A NIT2 ADPRM ILF2 CMC2 OAS1 JUND GNAS PLK3 PPP2CA PRXL2C MEX3C UBE2B YRDC EIF1 SYT11 MYLIP ATG12 DNASE1L1 POLR1E PTGER4 NBN SNAP23 ZNF32 NUDT19 ATN1 PNPLA6 SDCBP TENT4A RRS1 PIM3 UTP4 AFG3L2 RAB30 DNAJB1 SRSF3 GSR MIB1 CTNNA1 SPCS3 CLEC2B TMED5 CCNC SMIM20 CHPT1 RBAK DBF4 RNF103 BTF3 PRELID3B PABIR3 FLVCR1 HNRNPA0 PLAC8 TRMT10C SMAP1 PRDX6 E2F3 PGAP2 SERAC1 NAB1 GPHN OPA1 OTULINL ZNF569 COX10 BTG3 DCUN1D5 CHMP2B CD28 ZNF384 NIPSNAP2 ETV3 RTN3 H3-3B MAPK1IP1L LY96 FKBP14 RRAGC RPN1 WDR37 RPF1 RPP30 DNAJB6 GATA3 DAZAP2 TXNDC11 TMEM242 TRAK1 BLOC1S2 TM9SF3 SLAIN1 KCNA3 SLC2A3 PSMD12 MRPS35 ATP1B1 VASP MIX23 CITED2 SGTB CNIH1 RABGGTB PFDN4 CGRRF1 PELI1 CNST NLRC3 TIMM17A KAT2B PCGF3 YWHAZ YBX3 ANKRD28 SDHA TM2D3 CLSTN3 REL TRIP4 NSMCE3 SARAF MASTL YPEL5 GYPC PDE4D HSP90B1 MRPL44 MAFG LOC102724200 MRPS7 SEMA4C MORN3 ARL1 SNN SETD7 MGST2 FAM227B TUBA1A GINM1 CABP4 CBFB ANKRD13C FDX1 FAM8A1 HPGD DNAJB11 MYO19 IFT43 MTHFD2 GABARAPL1 DCUN1D1 COPS8 ZNF736 SRSF8 RINT1 TXNDC12 ZNF326 RAP1GDS1 NGRN FBXO33 ZNF639 PSMB1 TOPBP1 DYNLT1 TMEM181 DDIT4 TRAF6 LRP2BP GID4 TMEM126B ORMDL1 SELENOK BROX AGPAT5 CTSK MRPL22 SCAMP1 NBPF19 IDS CTNNB1 TRAK2 B4GALT1 GADD45B MPC1 PUM1 ETF1 FEM1C LRRC8D PRPS2 STIM1 KNTC1 NAF1 TBC1D1 ZHX2 KDM5C DNAJA2 FAM76B SC5D NAP1L5 PABPN1 HPS4 NDUFAF5 IQCB1 RNF139 TNFAIP3 C3orf38 UBL3 SARNP VAMP3 AEN CCZ1B UBE2F PABPC4 SRSF7 PPOX MAD2L1 FCHSD2 PECR DCTN6 ZDHHC3 COPA HSPA5 SMARCAL1 TIPARP CSNK2A2 INSIG1 CFL2 IRS2 PRKCI DAG1 HNRNPL TDG ABHD13 LAMP2 SLC25A23 CCSER2 ERV3-1 CLCN6 BNIP2 PABPC1 KMT5A BZW1 STAT5B PIGK MAFF TP53BP2 MAIP1 HINT3 BTG2 IFT20 VAPA MEAF6 ATXN1L DUSP28 KDSR UBQLN1 OSM PIK3R1 KCTD18 NT5DC1 FOSB STRIP1 JOSD1 LUC7L2 HTATSF1 CLNS1A ZNF14 KLF7 KLF6 CEBPG PNRC1 NGDN MACROH2A1 DUSP4 PSMD6 STXBP2 FNDC3B ALYREF ACAT1 ANKRD39 SOCS5 RBIS RSU1 MXRA7 TNKS2 TSFM FAM53C JUNB MAP3K8 ABTB3 PDK2 CAMLG POLR1D COMMD10 HEG1 TMX1 ZFP36L2 TATDN3 GNE SRGAP2C ENY2 RTKN2 ARHGAP18 SRSF10 THUMPD2 TAMALIN MRPL9 CCNT1 PTTG1 TRIM35 CSNK1E TNFSF8 EPHA4 ERCC3 ZNF414 SUB1 ABHD17B DZIP3 RGS2 NBDY PIK3R5 DDX3Y CYCS USP39 C1GALT1 PHF1 USP46 SH3BP5 TMX3 ZNF92 PRMT9 CLIC1 PPP2R5C TIMCC CDKN2D BCL10 TNFAIP8 DENND3 ZBTB21 TMEM138 MFHAS1 MAPK1 HECA CD226 MARCHF6 TCF20 PHACTR2 RNF138 RIOX1 TIGD1 ZC3H7B MT1E AK2 ENSA CREB3L2 SESTD1 HAT1 KARS1 TOB1 SBDS CDKN1B POC1B MAPK6 PRNP CKAP4 KTI12 DDOST CDC42SE2 PLCXD2 RNF38 CCR4 TPRKB UFL1 KIAA1143 NELL2 DORIP1 CNOT7 MXI1 EAF1 PLEKHF2 H2AZ2 PYHIN1 UBE2W NT5C3A SCP2 LDAF1 SEPSECS C12orf42 UBE2D2 ARID5B NFKBIZ PYROXD1 TPMT CASP6 POLR3E ACSL4 VAV3 FEM1B MAPK13 MORF4L2 CRYL1 ENC1 SDR42E2 TMEM123 ANKDD1A CENPE ZBTB2 LYSMD3 PIGL NFKBIA SRRD DUSP16 QTMAN ATG5 ANAPC1 DNAJC3 RPRD2 RNF7 BCL3 COG3 HNRNPUL2 HPRT1 ACOT2 PDCD4 SELENOS TOX DDIT3 TMX4 EIF5 C9orf78 PPP1R15A RNF114 ERP44 RAP2C KATNA1 AHR TIAL1 SHLD3 SLC25A32 TANK BLOC1S6 AGO2 SERINC3 HERPUD2 PTPRJ TMEM87A RMDN3 ZMYM6 ANK1 HAUS3 CXorf38 MEOX1 H1-0 ZNF362 ZSWIM6 DUSP2 VCPKMT TOX4 EOGT ATOSB DNAAF11 PER1 ARMH3 COQ10B MGAT4A SRGN YES1 CXCR4 SLC38A9 P2RY10 CLEC16A TENT5C DDX19B PAICS CTPS1 SMIM19 RNF10 MYDGF ASPM FEN1 SEC11C SEC22C BRMS1 TSN SP3 CDAN1 PARP15 EIF4A2 TAF5L SNAPC5 DLD LPGAT1 TRAPPC2 NBPF12 RAB18 EIF1AX LEPROTL1 WDR48 TMEM63B TAGLN2 ACBD5 TRIM23 SUN1 MIS18BP1 NR4A2 SNRPA1 STRN SUCLA2 ACER3 GFPT1 SLC20A2 ZXDB MIS12 FAM177A1 PCGF5 ELOVL5 TOMM22 MBNL2 MAP1LC3B SOX4 CHMP4B ZBTB33 FHIP2A NDUFA7 PCNP LRRC40 TMEM50A IRF2BP2 KIF5B USP12 PWP2 TXNDC15 CTLA4 MICU2 PNPLA8 PPP3CC ARK2N ELF1 TWF1 ZPR1 IFI44 KLF9 EIF4G2 SLC22A23 RCN2 ERGIC1 DUSP8 TDRD3 SLC25A36 SENP3 CLPTM1 SDE2 ZNF587B LNPK DNAJB9 HNRNPAB PPM1A ZFAND5 RIPK2 UPRT PAIP1 SOCS1 LCP2 POMP SAT1 ST7L DDX3X GADD45A C18orf21 CDK17 SYCP2 PLCH2 SUPV3L1 WDFY1 PDCL MOB1A GALNT1 HDDC2 HNRNPD CDV3 SPRTN MOAP1 RALGDS VPS26A AMD1 TSC22D3 PMAIP1 ZCRB1 ANXA1 IFNGR1 RBM12 PHF10 SLC35B1 ITGB1 ARL4A ISCA1 PURB KDM7A ARHGAP35 SH2D3A LYPD3 PSMD7 NUP153 CD83 LOC102724594 TMEM170A NAMPT PPP1CB ARL2BP PPP1R15B OGFRL1 KSR1 ZSWIM8 CLPX TMEM167B IDI1 RAD23B PATL2 ZNF428 STRAP EFHC1 FBXO34 REPS1 RBM7 TUBGCP3 TUBB2A NAE1 EEF1AKMT2 MARCHF8 HNRNPH2 UCHL3 ZDHHC6 FNIP2 TTC33 MBIP DENND1B MZT1 ARL5A VCP ARFIP2 FOS EIF1B PDSS2 SZRD1 PIGA WDR26 CCNK ASH2L CR1 PCBP2 TUBA1C NFU1 DEGS1 NUDT4 ZBTB14 MEF2D MAPKAPK5 C21orf91 ATP6V1H YOD1 NOP16 DDB1 ERO1A HSPA9 INSIG2 FOXJ3 UBE2D3 SIAH1 RB1 TMEM243 SGK1 CDK16 NT5C2 BUD23 TGFBR3 CCNL1 NR1D2 ODC1 STAM CWF19L1 TSPYL2 DCAF4 ARIH2 RAVER1 ETFDH TRMT61B PDP1 ATF7IP2 RHOBTB3 CDK5R1 POFUT2 SS18L1 ACP1 DIP2B FYTTD1 ZNF395 MAGI3 ADHFE1 ANP32E HNRNPH3 PDHX XBP1 NADK2 ARL5B RGS1 RASGRP3 EXOSC10 CTSO ETFRF1 DENND5A MORF4L1 ARHGAP11A IAH1 PPP1R2 RBBP8 TPD52 EPS15 LRP8 JAZF1 PTS RPIA DUSP5 MED30 HYCC2 PRKAA1 MTX3 PRPF19 TFG EIF2A CLK1 BHLHE40 FAM204A ATP2A2 BSDC1 PIGT RNMT PDIA4 RNF11 RPL22L1 CHCHD3 ELL2 MAF G3BP2 PBXIP1 LSM14B HERPUD1 SLC25A40 ATP6AP2 SFXN3 MED10 CD164 JUN UBE2N RAD1 RBM17 CHMP1B CDC50A SLC35F6 ATXN1 ADI1 TMED10 UFM1 RALB SLC9B2 PI4K2B CHN1 APOBEC3G GMFB MRPL38 NECAP1 IFRD1 ZFHX3 ICOS RBSN CPNE3 HDIP1 PDIK1L NUF2 SFXN1 FBXO7 MTRR AFF1 ING3 SURF4 SRSF9 PAQR3 C1D GORASP2 CD38 CD44 RBM3 RCHY1 MAP3K9 AP3M2 ZHX1 CSRNP1 KIF5C WIPF1 NFE2L2 FOSL2 CASD1 PPP3CA
Column: 41598_2023_49135_MOESM1_ESM.xlsx-Black-SignGenes; 41598_2023_49135_MOESM1_ESM.xlsx-Black-ENSG
Caption: not identify any differentially expressed genes (DEGs) (Supplementary Materials Fig. E2 and Supplementary Data **S1**)  Supplementary Information 1

Genes (908): PAIP1 NAB1 VASP SDE2 EAF1 NT5C3A ST7L CNOT7 PPIF DENND5A SHLD3 BCL3 CSNK1E PUM1 PLAC8 COPS8 HPGD NAE1 SERAC1 SNRPA1 PER1 CD164 VAV3 MOAP1 SAMSN1 RAD1 LYSMD3 CABP4 RPL22L1 GTF3C6 GINM1 USP46 ALYREF RNF7 NUDT19 SNAP23 RPF1 MED10 RNF103 BLOC1S6 UPRT MIX23 NUDT4 MTHFD2 NT5C2 PSMD7 AEN LSM14A MYDGF DLD OAS1 LAMP2 SNN PPP3CA SCP2 PIGL TMX1 DCUN1D1 KAT2B NGRN DAG1 SMIM19 ZXDB PIM3 POLR1E UBE2J1 CDK5R1 TIAL1 PMAIP1 CNST RIPK2 SARAF TRMT10C MRPL9 FKBP14 MXI1 GID4 LANCL2 NBPF19 MARCHF6 TNFSF8 CREM HEG1 SIAH1 FNIP2 RBM7 NLRC3 TOR1AIP1 SLC25A23 KCNA3 TM9SF3 BHLHE40 HNRNPH3 KLF6 E2F3 STYX CPNE3 ARL5A TP53BP2 MEF2D BZW1 ARL5B LRP8 FOSL2 TATDN3 ABTB3 TRAPPC2 SFXN1 SS18L1 EPS15 ARL2BP SMARCAL1 IRF2BP2 GADD45A CHN1 IFT43 CHMP2B BTF3 USP13 RBM12 TRIP4 ZBTB10 FHIP2A ISCA1 HAUS3 HPRT1 C9orf78 EIF4G2 CITED2 TBC1D14 WHAMM STRN PRPF19 CD44 MAPK6 NR1D2 KNTC1 DCTN6 ADHFE1 CXorf38 SH2D3A CAMLG PRXL2C NR4A2 SELENOK MAD2L1 TMX4 TMEM242 SMAP1 CLSTN3 DDIT3 PSMB1 CXCR4 SOCS1 NDUFAF5 UBL3 DUSP28 FBXO34 ZBTB14 BLOC1S2 TUBA1A ZCRB1 RALGDS ACER3 STRIP1 PFDN4 PIK3R1 GPR65 MAF OTUD1 PNPLA8 ARIH2 MT1E CCNL1 UFL1 FLVCR1 FTH1 IDH3A KLF9 TMEM87A RAP2C ETV6 STRAP FOS GPSM3 SUB1 CHPT1 ACP1 ARID5B GRPEL1 EIF1 PPP2R5E SGK1 CREB3L2 MXRA7 HSPA9 RPRD2 ZC3H12A PAICS KATNA1 TNFAIP3 RTN3 OSM SLCO3A1 AK2 PPP4R1 ARHGAP35 FAM227B LDAF1 TENT4A SMCR8 SYCP2 ANKRD28 CD83 KTI12 PELI1 PPM1A SC5D RNF11 DNAJC3 ZNF428 POMP SLC35F6 SLC2A3 ZNF384 TXNDC12 TXNDC15 MASTL LEPROTL1 TRAK1 ZHX2 GORASP2 PDIK1L HNRNPL UBE2A MIS12 OSBPL8 UBE2D2 CCR4 HERPUD1 OPA1 SELENOS KLHDC2 GPHN MED30 CTNNA1 LOC102724594 GNE DIP2B MAGT1 MORF4L1 TIMM17A ATN1 ZSWIM8 TSN POFUT2 IER2 SPCS3 SRGN HTATSF1 PIK3R5 ZFAND5 PLCXD2 DEGS1 CLEC16A NFU1 AFG3L2 CLPTM1 PECR LPGAT1 CD38 ANK1 ERO1A SDR42E2 PNPLA6 DDOST LUC7L2 H3-3B HDDC2 BCAS2 ASPM PI4K2B DNAJA4 WDR26 ZC3H7B NBDY SRSF6 CTSK ERV3-1 RPIA XYLT1 PSMD6 NFKBIA RSL24D1 IDI1 TWF1 LRRC8D TPRKB LACTB SOCS5 KIF5C DAZAP2 MGST2 DUSP4 DUSP2 POLR1D DUSP5 FBXO21 RBM17 ZNF326 ZNF414 MAFG AFF1 LRP2BP PPP2CA NT5DC1 DUSP16 ENY2 RCN2 RBAK VCP MAPK1IP1L DCUN1D5 ZDHHC3 TFG ARHGAP18 PYHIN1 ACAT1 COPS2 VAMP3 PDIA4 SLAIN1 PIGK ANKRD13C C3orf38 UBE2D3 MFHAS1 SEMA4C EXOC8 MAP3K9 NAP1L5 PCGF5 PLK3 ITGB1 MORN3 SERINC3 SRSF8 ELF1 MAGI3 MACROH2A1 ETFRF1 RPUSD2 ZBTB33 ADPRM GLUD1 HDIP1 PTTG1 OSGIN2 KARS1 ENC1 PHF10 ARL4A PHF1 PDCL PARP15 PABPN1 ETV3 IFT20 TUBGCP3 MTFP1 RBM3 EGR1 ZPR1 NUS1 FEN1 CDKN1B TRMT61B IER5 CTPS1 GATA3 SLC25A36 TOX4 IRS2 FAM204A STAT5B PURB DENND1B SLC35B1 LNPK FOXJ3 ERP44 PRKAA1 FYTTD1 PDCD4 PIGA KDM5C SNAPC5 BTG2 ANKRD10 YWHAZ CDK17 RCHY1 DNASE1L1 MAPK13 RAP1GDS1 UBE2F SOD2 TIPARP JAZF1 KCTD18 RPN1 PPP3CC HNRNPA1 PYROXD1 NUP153 PSMD12 CAMK2D FNDC3B SYAP1 ADO NGDN SRSF3 ARFIP2 SZRD1 CTNNB1 SOCS4 TPMT ZMYM6 QTMAN PDSS2 KIAA1143 MGAT4A MAPKAPK5 PTGER4 SOCS3 COG3 BCL10 BRMS1 MRPL44 GSR EIF1B BROX GNAS RNF13 B4GALT1 HNRNPA0 RMDN3 CTSO ZNF362 TMEM170A TMED5 SAT1 MBNL2 PPP1CB SCAMP1 TBCEL SDHA CHMP4B EFHC1 RNMT SESTD1 PAQR3 CBFB PHC2 RNF10 ACTR10 YOD1 ETFDH C1GALT1 OTULINL CR1 NDUFA7 PIGT RBSN ACOT2 FBXO32 MBIP HNRNPH2 ATG4C ILF2 DZIP3 HNRNPAB TSPYL2 CASP6 TTYH2 ABHD13 EIF1AX EOGT GMFB THUMPD2 CLCN6 ARHGAP11A CUL2 INSIG2 HSPA5 RGS1 MICU2 PLCH2 CLNS1A COMMD10 WIPF1 UBE2B RALB DNAJB6 NELL2 MAFF MPC1 CMC2 WDR48 SMIM20 ARMH3 NFE2L2 CDV3 SARNP RABGGTB SFXN3 APOBEC3G CAB39 UTP15 PRKCI SLC20A2 TTC33 PTS BNIP2 TUBA1C MTRR TNFAIP8 PDK2 ZNF844 PPP2R5C ATXN1L ZNF143 HSP90B1 TPD52 ANKRD39 STIM1 RNF38 SPRTN SLC25A40 MEAF6 FDX1 SUCLA2 NIT2 ACBD5 DYNLT1 SEPSECS TDG MCOLN2 TMEM123 DORIP1 MAP1LC3B CD28 TRIM35 TDRD3 SRSF10 IFI44 ARL1 INTS7 G3BP2 TOX USP12 CCZ1B RNF114 AGO2 TUBB2A PHACTR2 ZFP36L2 KMT5A TMED10 ARFGAP3 ATF7IP2 CDAN1 ZNF395 LCP2 PCBP2 RPP30 ERMN FEM1C ODC1 RFT1 ELL2 SLC38A9 ARK2N IQCB1 H2AZ2 C12orf42 ATP1B1 YES1 KLF7 DNAJB11 ATXN1 TMEM126B JOSD1 STAM RHOBTB3 SRSF7 HUS1 IDS ZFHX3 RAD23B PNRC1 UFM1 KIF5B PORCN GADD45B FBXO7 GYPC CFL2 PCGF3 FAM8A1 NDC80 TRAF6 ITPRIP CLEC2B XBP1 TRAK2 SH2D1A JUND ZBTB21 PRNP LCLAT1 CCNC NUF2 AHR TCF20 ZSWIM6 MAIP1 TAGLN2 ZNF462 LY96 VCPKMT LYPD3 MRPS7 SRSF9 CLPX CYCS PDP1 RLIG1 TMEM63B REL CDKN2D TSC22D3 FEM1B NFKBIZ RSU1 HAT1 POC1B CCSER2 BPNT2 MYLIP RRAGC EIF2A ZNF14 OSER1 SURF4 RRS1 TFRC CENPE LRRC40 ATG5 TBC1D1 SNRK HPS4 TENT5C POLR3E DUSP8 IKZF2 VPS26A TGFBR3 UCHL3 SEC11C NFIA PPP1R15A PABPC4 ACSL4 PRELID3B IKZF5 ANXA1 EEF1AKMT2 PDHX SENP3 UTP4 CHCHD3 ANP32E AGPAT5 MTMR6 MYO19 RAB18 RAVER1 UBQLN1 TRIM23 KDM7A CCNT1 PDE4D H1-0 COPA MARCHF8 ZNF736 TMEM181 SEC22C SBDS VAPA PBXIP1 DCAF4 CDC42SE2 DDX19B CCAR2 SOX4 IFNGR1 NAMPT ZNF569 CGRRF1 MIB1 PLEKHF2 PRMT9 PGAP2 BUD23 ZNF32 ABHD17B KSR1 TMX3 NAF1 MRPL38 WDR37 AREG MEOX1 CMIP AMD1 MTX3 CDK16 TXNDC11 ASH2L ZNF639 TAMALIN ENSA ERCC3 JUN YPEL5 CD226 CNIH1 PPP1R15B MOB1A COX10 TOPBP1 GALNT1 DDX3Y GFPT1 RNF139 ETF1 C21orf91 ATP6V1H SRRD HERPUD2 CLIC1 FOSB EIF5 DUSP1 MRPL22 CRYL1 SLC16A1 FBXO33 DENND3 PWP2 BTG3 TM2D3 PABIR3 WDFY1 RTKN2 KLF3 MAP3K8 HNRNPD TIMCC ZUP1 TMEM50A RINT1 CCNDBP1 NBPF12 MEX3C NBN UBE2W CCNK SGTB TOMM22 ZDHHC6 PATL2 TANK PPME1 YRDC SP4 ANKDD1A ELOVL5 EPHA4 SETD7 MAPK1 SRGAP2C ING3 JUNB SLC9B2 DNAAF11 ATOSB STXBP2 ZNF689 EIF4A2 COQ10B IAH1 RIOX1 ISM1 SDCBP P2RY10 ZNF587B HYCC2 ORMDL1 HINT3 UBE2N CSRNP1 RB1 KDSR SLBP SUPV3L1 SH3BP5 PCNP CHMP1B MTHFD2L RNF138 PTPRJ AP3M2 DNAJB9 DNAJA2 NSMCE3 TAF5L CASD1 HECA NOP16 PPOX TMEM138 MZT1 DBF4 C1D MIS18BP1 SUN1 OGFRL1 SLC25A32 REPS1 NECAP1 MORF4L2 PRPS2 ICOS TNKS2 FAM177A1 CD69 CSTF2T ZBTB2 ATG12 CWF19L1 TMEM167B SYT11 MRPS35 FCHSD2 RASGRP3 ZNF92 NADK2 DNAJB1 TMEM243 YBX3 ATXN7 CKAP4 CEBPG PPP1R2 PABPC1 CLK1 LSM14B DDIT4 CTLA4 ADI1 HNRNPUL2 GABARAPL1 ANAPC1 RBIS ERGIC1 SLC22A23 DDX3X ATP2A2 INSIG1 ATP6AP2 PRDX6 SP3 C18orf21 RBBP8 IFRD1 TSFM TIGD1 CDC50A AMFR DDB1 FBXW11 EXOSC10 BSDC1 FAM76B USP39 TAF13 RGS2 NIPSNAP2 TOB1 ZHX1 SSBP3 CSNK2A2 FAM53C RAB30
Column: 41598_2023_49135_MOESM1_ESM.xlsx-Black-symbol
Caption: not identify any differentially expressed genes (DEGs) (Supplementary Materials Fig. E2 and Supplementary Data **S1**)  Supplementary Information 1

Paper: PMC10739740 (part 1 of 5)
